Paper: PMC7554100
Gene lists read by software from the paper's tables and supplementary files (Rummagene). Names were converted to human gene symbols, whatever the organism studied; row order is not kept.

Column: v1.xml-Table_2-Target
Genes (8): SELL, CD4, CD44, MRC1, TNFRSF18, CD80, PTPRC, CD38
